Paper: PMC4199694
Gene lists read by software from the paper's tables and supplementary files (Rummagene). Names were converted to human gene symbols, whatever the organism studied; row order is not kept.

Column: supp_g3.114.012328_FigureS1.pdf-25-F1; supp_g3.114.012328_012328SI.pdf-25-F1
Caption: Supporting Information
Genes (11): F7, F2, F10, ATP5PF, F12, F9, F8, F5, MAMLD1, F11, F3
